Source: Rummagene, which extracts columns of genes from supplementary tables. Genes are given as human symbols even where the study used another organism, and not in the table's order.

Genes (8): FBXW7, CDK4, MCM6, RRP12, MCM2, CDC45, BARD1, MAP3K6
Column: mmc3.xlsx-RT-qPCR_primers-Unnamed_0

Paper: PMC11957605
